Source: Rummagene, which extracts columns of genes from supplementary tables. Genes are given as human symbols even where the study used another organism, and not in the table's order.

Genes (7): CBLN4, INA, MGMT, RASSF1, RUNX3, SFRP1, SFRP2
Column: CNS-26-1303-s013.docx-0-Gene; CNS-26-1303-s011.doc-0-Gene; CNS-26-1303-s012.doc-0-Gene
Caption: No correlation was noted between gene promoter methylation level and patients’ survival time (Table **S3**)  Table S3  Click here for additional data file

Paper: PMC7702229
